Gene lists read by software from the paper's tables and supplementary files (Rummagene). Names were converted to human gene symbols, whatever the organism studied; row order is not kept.

Genes (22): TFRC NCOA4 SLC1A5 GPX4 HSPB1 CS FANCD2 GLS2 SLC7A11 NFE2L2 LPCAT3 FDFT1 HSPA5 RPL8 ACSL4 DPP4 CISD1 MT1G ALOX15 CDKN1A SAT1 EMC2
Column: DataSheet_2.xlsx-Correlations_in_LUSC-Genes; DataSheet_2.xlsx-Correlations_in_LIHC-Genes; DataSheet_2.xlsx-Correlations_in_KIRC-Genes; DataSheet_2.xlsx-Correlations_in_BLCA-Genes; DataSheet_2.xlsx-Correlations_in_PRAD-Genes
Caption: Click here for additional data file

Genes (23): RPL8 ACSL4 CS NCOA4 CDKN1A HSPA5 HSPB1 TFRC CISD1 SLC1A5 FDFT1 EMC2 ZNF419 FANCD2 SAT1 GLS2 MT1G GPX4 SLC7A11 LPCAT3 NFE2L2 DPP4 ALOX15
Column: DataSheet_2.xlsx-Correlation-Spearman-LUSC-rowname_id; DataSheet_2.xlsx-p_value-LUSC-rowname_id; DataSheet_2.xlsx-Correlation-Spearman-LIHC-rowname_id; DataSheet_2.xlsx-p_value-LIHC-rowname_id; DataSheet_2.xlsx-Correlation-Spearman-KIRC-rowname_id; and 5 more
Caption: Click here for additional data file

Genes (21): ACSL4 FDFT1 CDKN1A RPL8 HSPB1 NFE2L2 ALOX15 DPP4 TFRC GLS2 FANCD2 SAT1 MT1G CISD1 HSPA5 CS SLC7A11 SLC1A5 LPCAT3 GPX4 NCOA4
Column: DataSheet_2.xlsx-Correlations_in_STES-Genes
Caption: Click here for additional data file

Genes (22): CDKN1A NCOA4 SLC7A11 CS DPP4 ACSL4 HSPA5 HSPB1 NFE2L2 SAT1 RPL8 CISD1 MT1G GLS2 GPX4 LPCAT3 SLC1A5 TFRC ALOX15 FDFT1 FANCD2 ZNF419
Column: DataSheet_2.xlsx-Correlation-Spearman-STES-rowname_id; DataSheet_2.xlsx-p_value-STES-rowname_id
Caption: Click here for additional data file

Paper: PMC9791222
